Paper: PMC12052211
Source: Rummagene, which extracts columns of genes from supplementary tables. Genes are given as human symbols even where the study used another organism, and not in the table's order.

Column: pbio.3003080.s026.xlsx-Sheet2-Target_Gene_Symbol
Genes (22): AHR, C5AR1, DHPS, DUOX2, FBXO11, HARS1, HDAC5, HRH2, IGSF8, KDM7A, LAMTOR2, MID1IP1, PLXNA3, SGCG, SGMS1, SLC17A5, SMARCB1, SPINK8, TSPAN5, TTC14, UEVLD, WDR82

Column: pbio.3003080.s030.xlsx-test_sorted12Vmac123_THP_PVL_16-id
Genes (198): ABTB2, ACKR2, ADAMTS15, ADGRL3, AHR, AMBN, ANO9, ARHGAP1, ARHGEF10L, ARHGEF5, ARSA, ASH2L, ATOH1, ATP4A, BCL6, BRD3, C12orf71, C5AR1, CAPN7, CBLL1, CCDC125, CCDC13, CCDC159, CCDC190, CCNDBP1, CD207, CDHR2, CIMAP1A, CKMT1B, CNIH4, CNPY1, COL5A3, CRYZL1, CXCR2, DAPL1, DCAF12L1, DCAKD, DEFB110, DHPS, DHRS2, DHRS9, DHX32, DNALI1, DOCK9, DUOX2, DYNC2LI1, EBPL, EDDM3A, EIF3H, ELAPOR1, EMILIN3, EPB41L4B, ESM1, FABP1, FAM178B, FBXO11, FBXO38, FEZ1, FN1, FOXP1, FSD2, FUT2, GEN1, GFM1, GFY, GGTLC1, GPRC5B, GSAP, GTF2A1, GZMM, HARS1, HDAC5, HDHD5, HNRNPUL1, HPD, HRH2, HSD11B1, IFIT3, IGFL3, IGSF8, JAM3, KARS1, KAT5, KCTD16, KDM3B, KDM7A, KLC2, KLHL2, KRT9, LAMTOR2, LDAH, LLGL1, LMO3, LRRC59, LRRFIP1, LYPD5, MAEL, MAFB, MAPKAPK2, MID1IP1, MON2, MRC1, MRPL55, MRPS28, MX1, MYO18A, NAA50, NANOS1, NAPB, NPFFR2, NRL, NTAQ1, NUCB1, NUDT3, OCM, OR5M11, OSM, OTUD5, PACSIN3, PDLIM7, PGA4, PHLDA1, PILRA, PITX2, PLXNA3, POLR2E, POP1, PPIP5K1, PPP3CC, PPY, PRLH, PRR20C, PSMG3, PTGIR, RAC1, RASGRP2, RGMA, RHOB, RHOJ, RNASE1, ROBO4, RORB, S1PR3, SDK2, SGCG, SGMS1, SHC3, SHH, SLC12A8, SLC17A5, SLC22A6, SLC26A11, SLC45A1, SLCO1B1, SLITRK2, SMARCB1, SMC1A, SMOC1, SMPD4, SPI1, SPINK8, SPRN, STK11, SULT1C3, TADA1, TAF12, TAF6L, TAFA4, TAL1, TBL2, TCL1B, TECRL, TELO2, TFF2, TFPI2, THADA, TIFAB, TMEM38B, TMIGD3, TNRC18, TPCN2, TSN, TSPAN5, TTC14, TTI1, UBE2E1, UEVLD, UNC79, USP7, VAT1L, WDR45, WDR82, WFDC8, XKR6, XRCC3, ZFP42, ZNF578, ZNF699

Column: pbio.3003080.s031.xlsx-Sheet1-Unnamed_0
Genes (21): AHR, C5AR1, DHPS, DUOX2, FBXO11, HDAC5, HRH2, IGSF8, KDM7A, LAMTOR2, MID1IP1, PLXNA3, SGCG, SGMS1, SLC17A5, SMARCB1, SPINK8, TSPAN5, TTC14, UEVLD, WDR82

Column: pbio.3003080.s032.xlsx-Fig_2A-G-Fig_2A
Genes (25): AHR, AMBN, C5AR1, COL5A3, DHPS, FBXO11, HARS1, HDAC5, HRH2, IGSF8, KDM7A, LDAH, MID1IP1, NAA50, NTAQ1, PSMG3, SGMS1, SLC17A5, SMARCB1, SMOC1, TELO2, TSPAN5, TTI1, UEVLD, WDR82
